Paper: PMC10925147
Gene lists read by software from the paper's tables and supplementary files (Rummagene). Names were converted to human gene symbols, whatever the organism studied; row order is not kept.

Column: nihpp-2024.02.17.580824v1.nxml-Table_5-Uniquely_Expressed_Transcripts_in_COVID_LEVs
Genes (28): IL1R2, SPNS3, WDR26, YY1AP1, FRA10AC1, GPBP1L1, FOXP1, ZNF638, HK1, KIFAP3, ATPSCKMT, KIAA1143, POLR3C, FUNDC2, MOSPD1, PEX19, RYBP, LY9, WDR46, GOLGA4, MXD1, DTWD1, R3HCC1, TOB1, A2M, XRN1, CDC34, FBXL4

Column: nihpp-2024.02.17.580824v1.nxml-Table_6-Uniquely_Expressed_Transcripts_in_COVID_SEVs
Genes (37): SRSF8, CYREN, CYP27C1, SIGMAR1, SLC1A5, TMCC2, CTSS, VTA1, RBM8A, SAR1A, CCDC124, GTF2IRD2, MYL4, ESD, CSNK2B, SHC4, CSF3R, C18orf32, MFF, TRIM4, KIF5B, TWF2, PARP9, MANBAL, ZNF484, MUC22, GNB2, GRHL1, CKAP2, HSP90B1, OR4F17, ARCN1, RNF2, CAPG, PHF5A, AUP1, MYLK

Column: nihpp-2024.02.17.580824v1.nxml-Table_7-Control_v_R1
Genes (20): USP38, FGF3, ELN, PER1, PRLH, RARG, PRKN, FOS, LEPR, LGALS1, JUN, UCP3, FOXC2, PER2, GPX8, IGF2, FGF19, CD36, P2RY1, GAL

Column: NIHPP2024.02.17.580824v1-supplement-1.pdf-0-Unnamed_0
Genes (27): TMPRSS3, RORB, CLIC2, IGFBP6, LAMB3, SDK1, ADARB1, PENK, OMD, MICAL3, FN1, MMP12, PTGER2, MAP1LC3C, SYNPO2, SCN9A, BMP5, UPK1B, MTARC2, P2RX1, PRELP, GNLY, SLC22A3, SIGLEC6, STAT4, PRL, ENO2

Column: NIHPP2024.02.17.580824v1-supplement-1.pdf-1-Unnamed_0
Genes (19): FPR2, IMP3, MXD1, CCDC18, THAP12, ALDH1A1, PAFAH1B2, S1PR4, RNASE1, LRRC8B, METTL14, TNFSF13, CENPT, LIN54, APBA3, RAP1GDS1, RNF138, PSG2, APPL1

Column: NIHPP2024.02.17.580824v1-supplement-1.pdf-2-RYBP
Genes (15): CAPG, CTSS, MYLK, MUC22, FOXP1, HK1, KIF5B, A2M, HSP90B1, GPBP1L1, SHC4, GRHL1, WDR26, SLC1A5, XRN1
